Gene lists read by software from the paper's tables and supplementary files (Rummagene). Names were converted to human gene symbols, whatever the organism studied; row order is not kept.

Genes (50): ADRA2B, C17orf107, CCDC184, CD8B2, CKB, CLIC6, COXFA4L3, CXCL2, DDX3Y, EIF1AY, ERCC6L, FOS, FOSB, G0S2, GPM6A, H2AC15, H2AC20, H3C1, HCAR2, HES1, HES4, ID1, IGFBP6, IGSF10, IL1B, ITGAD, JUN, KDM5D, LYPD2, MAP7D2, MTFP1, NICOL1, NLGN4Y, NR4A2, PHLDA2, PPP1R2C, RPS4Y1, RRAD, RTEL1, SFN, SIGLEC14, SKOR1, SOCS1, SPAG4, TMSB4Y, UPK3B, USP9Y, UTY, VMO1, ZFY
Column: mmc2.xlsx-DGE_EC_MvsEC_F-Gene
Caption: Supplementary Data 1: The differentially expressed transcripts between EC and VP and the Venn annotations.Supplementary Data 2: The differential expression data for all the comparisons.Supplementary Data 3: The functional enrichments in the network identified by KEGG.Supplementary Data 4: The functional enrichments identified by gene ontology (GO).Supplementary Data 5: GO annotation of the Olink® Immuno-oncology panel

Genes (13): DDX3Y, EIF1AY, ERCC6L, KDM5D, MAP7D2, MUC8, NLGN4Y, PPP1R2C, RPS4Y1, TMSB4Y, USP9Y, UTY, ZFY
Column: mmc2.xlsx-DGE_HC_MvsHC_F-Gene

Genes (12): DDX3Y, EIF1AY, ERCC6L, KDM5D, MAP7D2, NLGN4Y, PPP1R2C, RPS4Y1, TMSB4Y, USP9Y, UTY, ZFY
Column: mmc2.xlsx-DGE_HC_MvsHC_F-ID

Genes (267): ABCG2, ADAM11, ADAMTS10, ADORA2A, AJM1, ALKBH7, ANKRD22, ANLN, ANTKMT, APOE, ARHGEF17, ASPM, BAIAP3, BHLHE41, BOP1, BTN1A1, BUB1, BUB1B, C14orf132, C1orf159, C2orf81, C4B, CALML6, CAV1, CAVIN3, CCDC124, CCDC154, CCDC85B, CCNA2, CCR5, CDC20, CDC25A, CDC6, CDCA2, CDK1, CEP55, CFD, CHAC2, CHRM4, CITED4, CKAP2L, CLEC2L, CMTM5, COL6A1, COL6A2, COMTD1, CRIP1, CRIP2, CTTNBP2, CXCL10, CXCL11, CXCR6, CYP51A1, DBNDD1, DEPDC1, DEPDC1B, DIAPH3, DLGAP3, DLGAP5, DNAH8, DNAI3, DPP7, DRC5, DSCC1, DTL, DVL1, DYNLT4, E2F7, E2F8, EBF4, ECRG4, EMID1, EMILIN1, ENHO, EPHA2, EPPK1, ERICH3, ESCO2, ESR2, EVA1B, EVPL, EXO1, FAM156A, FAM174C, FBXL15, FFAR1, FOS, FOSB, FOXM1, G0S2, GADD45G, GAS2L1, GDF7, GLDC, GNG8, GP9, GPRC5D, GPX1, GUCY2D, GZMM, H1-10, H2AX, HAGHL, HMMR, HOXB9, ID1, IFI27, IFI44L, IFIT1, IFIT3, IGF1, IL5RA, IL9R, INF2, INKA1, JCHAIN, JOSD2, JUN, JUNB, JUND, KANK3, KCNG1, KCNN3, KIF11, KIF14, KIF15, KIF20A, KIF4A, KNL1, KRT1, KRT72, KRT73, KRT74, LGI4, LMNTD2, LMTK3, LOXL1, LRFN4, LRP3, LRRC24, LRRC56, LRRC7, LYPD2, MCM10, MCRIP1, MCRIP2, MEGF6, MELK, MIB2, MICALL2, MIF, MIXL1, MKI67, MMP17, MMP23B, MMP9, MPP2, MRPL12, MRPL41, MZT2B, NCAPG, NDUFB7, NEIL3, NEK2, NHERF2, NICOL1, NIPAL4, NME3, NOP53, NOXA1, OBSL1, OSM, OSR2, P3H3, PANX2, PBK, PCLAF, PCSK4, PDZD4, PDZK1IP1, PEX39, PKD1, PLAAT2, PLEKHG5, PLEKHH3, PLXNB3, POLR2L, PPDPF, PRCD, PRR22, PRRT4, PTGDS, PTPN3, PTPRN, RAB3A, RAB43, RASSF7, REEP6, RGS13, RHPN1, RPS15, RRAD, RRM2, RSAD2, SCAND1, SCARF2, SCNN1D, SDC1, SDK2, SELENOM, SEMA6B, SERPING1, SERTAD1, SHC2, SHCBP1, SIGLEC1, SKA1, SKA3, SLC16A11, SLC16A14, SLC22A17, SLC25A10, SLC38A11, SLC4A3, SLC5A2, SLC67A1, SLC75A1, SMIM43, SOCS1, SPC25, SPNS3, SSPN, SUSD2, SYBU, SYNC, TEKTIP1, TELO2, THEM5, TLE2, TMEM119, TNFRSF12A, TNFRSF17, TNFRSF18, TNFRSF4, TNNC2, TNXB, TOP2A, TPX2, TRIM73, TRIP13, TSHR, TSPO, TTK, TYMS, VCAM1, WNT10A, WNT7A, ZDHHC1, ZDHHC11B, ZFP57, ZFR2, ZNF208, ZNF215, ZNF296, ZNF628, ZNF837, ZNHIT2
Column: mmc1.xlsx-VP-vs-EC-Gene
Caption: Supplementary Figure S1: The co-relation between protein concentrations in log2 picogram/mL with NPX, using ELISA targeted for three soluble factors CXCL10, TRAIL and IL-12 (R&D Systems, US).Supplementary Figure S2: HLA class I alleles in EC

Genes (262): ABCG2, ADAM11, ADAMTS10, ADORA2A, AJM1, ALKBH7, ANKRD22, ANLN, ANTKMT, APOE, ARHGEF17, ASPM, BAIAP3, BHLHE41, BTN1A1, BUB1, BUB1B, C14orf132, C1orf159, C4B, CALML6, CAV1, CAVIN3, CCDC124, CCDC154, CCDC85B, CCNA2, CCR5, CDC20, CDC25A, CDC6, CDCA2, CDK1, CEP55, CFD, CHAC2, CHRM4, CITED4, CKAP2L, CLEC2L, CMTM5, COL6A1, COL6A2, COMTD1, CRIP1, CRIP2, CTTNBP2, CXCL10, CXCL11, CXCR6, CYP51A1, DBNDD1, DEPDC1, DEPDC1B, DIAPH3, DLGAP3, DLGAP5, DNAH8, DNAI3, DPP7, DRC5, DSCC1, DTL, DVL1, DYNLT4, E2F7, E2F8, EBF4, ECRG4, EMID1, EMILIN1, ENHO, EPHA2, ERICH3, ESCO2, ESR2, EVA1B, EVPL, EXO1, FAM174C, FBXL15, FFAR1, FOS, FOSB, FOXM1, G0S2, GADD45G, GAS2L1, GDF7, GLDC, GNG8, GP9, GPRC5D, GPX1, GUCY2D, GZMM, H1-10, H2AX, HAGHL, HMMR, HOXB9, ID1, IFI27, IFI44L, IFIT1, IFIT3, IGF1, IL5RA, IL9R, INF2, INKA1, JCHAIN, JOSD2, JUN, JUNB, JUND, KANK3, KCNG1, KCNN3, KIF11, KIF14, KIF15, KIF20A, KIF4A, KNL1, KRT1, KRT72, KRT73, KRT74, LGI4, LMNTD2, LMTK3, LOXL1, LRFN4, LRP3, LRRC24, LRRC56, LRRC7, LYPD2, MCM10, MCRIP1, MCRIP2, MEGF6, MELK, MIB2, MICALL2, MIF, MIXL1, MKI67, MMP17, MMP9, MPP2, MRPL12, MRPL41, MZT2B, NCAPG, NDUFB7, NEIL3, NEK2, NHERF2, NICOL1, NIPAL4, NME3, NOP53, NOXA1, OBSL1, OSM, OSR2, P3H3, PANX2, PBK, PCLAF, PCSK4, PDZD4, PDZK1IP1, PEX39, PKD1, PLAAT2, PLEKHG5, PLEKHH3, PLXNB3, POLR2L, PPDPF, PRCD, PRR22, PRRT4, PTGDS, PTPN3, PTPRN, RAB3A, RAB43, RASSF7, REEP6, RGS13, RHPN1, RPS15, RRAD, RRM2, RSAD2, SCAND1, SCARF2, SCNN1D, SDC1, SDK2, SELENOM, SEMA6B, SERPING1, SERTAD1, SHC2, SHCBP1, SIGLEC1, SKA1, SKA3, SLC16A11, SLC16A14, SLC22A17, SLC25A10, SLC38A11, SLC4A3, SLC5A2, SLC67A1, SLC75A1, SMIM43, SOCS1, SPC25, SPNS3, SSPN, SUSD2, SYBU, SYNC, TEKTIP1, TELO2, THEM5, TLE2, TMEM119, TNFRSF12A, TNFRSF17, TNFRSF18, TNFRSF4, TNNC2, TNXB, TOP2A, TPX2, TRIM73, TRIP13, TSHR, TSPO, TTK, TYMS, VCAM1, WNT10A, WNT7A, ZDHHC1, ZDHHC11B, ZFP57, ZFR2, ZNF208, ZNF215, ZNF296, ZNF628, ZNF837, ZNHIT2
Column: mmc1.xlsx-VP-vs-EC-ID

Genes (692): ABCG2, ABHD8, ACADS, ADAM11, ADAMTS1, ADAMTS10, ADAMTS2, ADAMTSL2, ADAP1, ADARB2, ADCK5, ADGRB2, ADISSP, ADM5, ADORA1, ADORA2A, AGPAT2, AHDC1, AJM1, ALDH1L2, ALKBH7, ALOX15B, ANKRD22, ANKRD9, ANLN, ANTKMT, APOE, APRT, ARHGAP4, ARHGAP45, ARHGEF17, ARL6IP4, ARMC5, ARVCF, ASGR1, ASPM, ASPSCR1, ATAD3A, ATP5F1D, ATP5ME, AZU1, B3GNT8, B4GALNT3, BAD, BAIAP3, BBLN, BEGAIN, BHLHE41, BLVRB, BOK, BRSK1, BTBD2, BTN1A1, BUB1, BUB1B, C12orf57, C14orf132, C16orf86, C17orf107, C1orf159, C3orf52, C4B, C8G, CACFD1, CALML6, CALY, CAPN15, CARD9, CATIP, CAV1, CAVIN3, CBX4, CCDC106, CCDC124, CCDC154, CCDC184, CCDC85B, CCL2, CCNA2, CCNB2, CCNE2, CCNJL, CCR10, CCR5, CD14, CD7, CDC20, CDC25A, CDC42BPG, CDC42EP1, CDC6, CDCA2, CDCA7, CDK1, CDK3, CENPE, CENPF, CEP131, CEP170B, CEP55, CFD, CHAC2, CHLSN, CHRM4, CHST13, CHTF18, CITED4, CKAP2L, CKB, CLCN1, CLDN5, CLEC11A, CLEC2L, CLEC4G, CLIC3, CLMB, CMPK2, CMTM5, CNFN, COL13A1, COL18A1, COL26A1, COL27A1, COL5A1, COL6A1, COL6A2, COL9A2, COLEC12, COMTD1, COPE, CORO1B, CPAMD8, CPTP, CRB3, CRIP1, CRIP2, CROCC, CROCC2, CSNK1G2, CTSD, CTTNBP2, CXCL10, CXCL11, CXCR6, CYP51A1, DBN1, DBNDD1, DCHS1, DEPDC1, DEPDC1B, DHRS3, DIAPH3, DIPK1B, DLGAP3, DLGAP5, DNAH8, DNAI3, DNPH1, DOHH, DOK7, DPM3, DPP7, DRC5, DSCC1, DTL, DVL1, DYNLT4, E2F7, E2F8, E4F1, EBF4, ECI1, ECRG4, EEF1D, EEF2, EGFL7, EIF2AK2, ELL2, ELOB, EMID1, EMILIN1, ENHO, ENKD1, EPHA2, EPN1, ERICH3, ESCO2, ESR2, ETNK1, ETV2, EVA1B, EVPL, EXO1, F12, FAM174C, FAM178B, FAM221B, FAM89B, FAM90A1, FASN, FAU, FBLN2, FBXL15, FBXW5, FCGRT, FFAR1, FKBP10, FKBP8, FLT4, FLYWCH2, FNDC10, FOS, FOSB, FOXJ1, FOXM1, FSCN1, FSD1, FUOM, G0S2, GADD45G, GALK1, GAMT, GAS2L1, GBP1, GCHFR, GDF7, GLDC, GNB1L, GNG8, GP9, GPER1, GPR15, GPR171, GPR35, GPRC5D, GPSM1, GPX1, GRAMD1C, GUCY2D, GZMM, H1-10, H1-4, H2AC20, H2AC25, H2AX, HAGHL, HCST, HELLS, HES6, HIC1, HJURP, HMMR, HORMAD1, HOXB9, HSPA2, HSPB1, HSPG2, HTR6, ICAM5, ID1, IDUA, IER2, IER3, IER5L, IFI27, IFI44, IFI44L, IFIT1, IFIT3, IFITM10, IGF1, IGF2BP3, IGFBP2, IGFBP6, IGSF22, IL5RA, IL9R, INAFM1, INF2, INKA1, INTS1, IRF2BP1, ISM1, ITGB4, JAG2, JCHAIN, JOSD2, JUN, JUNB, JUND, KANK3, KCNG1, KCNH2, KCNH3, KCNK17, KCNK7, KCNN3, KCNT1, KIF11, KIF14, KIF15, KIF18A, KIF20A, KIF4A, KLF16, KLRC3, KNDC1, KNL1, KRT1, KRT72, KRT73, KRT74, LAMA5, LAMC3, LARGE2, LGALS9B, LGI4, LILRA4, LIPE, LMF2, LMNTD2, LMTK1, LMTK3, LOXL1, LRFN1, LRFN4, LRP3, LRRC24, LRRC56, LRRC7, LSM7, LSR, LTB, LTBP3, LTBP4, LYL1, LYPD2, MACROD1, MANEA, MAP1S, MATK, MBD3, MBLAC1, MCEMP1, MCM10, MCOLN2, MCRIP1, MCRIP2, MED16, MEGF6, MELK, METRN, METRNL, MIB2, MICALL2, MICOS13, MID1IP1, MIF, MISP3, MIXL1, MKI67, MLST8, MMEL1, MMP17, MMP23B, MMP9, MND1, MPG, MPP2, MRPL12, MRPL41, MTFP1, MTLN, MUC12, MXRA8, MYH7B, MZT2A, MZT2B, NAA38, NAPRT, NCAPG, NCLN, NDUFA3, NDUFB7, NDUFS7, NEIL3, NEK2, NEURL2, NHERF2, NHLRC4, NICOL1, NIPAL4, NLRP6, NME3, NOC4L, NOP53, NOTCH3, NOXA1, NPIPB15, NR1H2, NRGN, NRXN2, NUBP2, NUF2, NUSAP1, NYAP1, OBSL1, OLR1, OPLAH, OSM, OSR2, P3H3, PAK4, PANX2, PAXX, PBK, PCDH1, PCDHGB6, PCLAF, PCP2, PCSK4, PDCD1LG2, PDLIM7, PDZD4, PDZK1IP1, PEMT, PEX39, PF4, PGAP6, PGGHG, PHLDA2, PIDD1, PIGQ, PIM3, PITPNM1, PKD1, PLAAT2, PLCH2, PLEC, PLEKHG5, PLEKHG7, PLEKHH3, PLLP, PLSCR3, PLXNB3, PNLDC1, POLD1, POLQ, POLR2L, POLRMT, POMC, PPAN, PPDPF, PPM1J, PPP1R14A, PPP1R14B, PPP1R15A, PPP1R16A, PPP1R35, PRCD, PRORP, PROX2, PRR12, PRR22, PRRG2, PRRT4, PRSS22, PRSS27, PRSS57, PSD, PTCRA, PTGDS, PTP4A3, PTPN3, PTPRCAP, PTPRN, PTPRS, PUSL1, PVALB, PWWP2B, PYCARD, RAB24, RAB3A, RAB40C, RAB43, RAMP1, RASSF7, RAVER1, RBKS, RCAN2, RCN3, REEP6, RETN, REX1BD, REXO1, RFNG, RFPL2, RGS13, RGS19, RGS7, RHBDL1, RHOT2, RHPN1, RIN1, RNF126, RNF208, ROMO1, RPL29, RPL36, RPLP1, RPLP2, RPS15, RPS19BP1, RPS27, RPUSD1, RRAD, RRM2, RSAD2, RTEL1, RTN4R, RTN4RL2, S1PR4, SAC3D1, SARDH, SCAND1, SCARF2, SCGB1C1, SCNN1D, SCRIB, SDC1, SDK2, SELENOH, SELENOM, SEMA3B, SEMA6B, SERPING1, SERTAD1, SF3A2, SHANK1, SHC2, SHCBP1, SHD, SHF, SIGLEC1, SKA1, SKA3, SKOR1, SLC16A11, SLC16A14, SLC22A17, SLC25A10, SLC25A6, SLC27A2, SLC2A4RG, SLC33A2, SLC34A1, SLC38A11, SLC39A4, SLC45A1, SLC4A3, SLC52A2, SLC5A2, SLC66A2, SLC67A1, SLC75A1, SLX9, SMIM1, SMIM10L1, SMIM43, SMIM5, SNAI3, SNTG2, SNURF, SOCS1, SORCS2, SOX5, SPATA2L, SPATC1, SPATC1L, SPC25, SPDYC, SPHK2, SPNS3, SPSB3, SSBP4, SSNA1, SSPN, ST14, SUCNR1, SUSD2, SYBU, SYNC, SYTL1, TAS2R20, TBX6, TEKTIP1, TELO2, THAP7, THEM5, TICAM1, TICRR, TIE1, TIMM13, TJP3, TLE2, TMEM119, TMEM160, TMEM191C, TMEM238, TMEM259, TMEM88, TMIGD2, TMUB1, TNFRSF12A, TNFRSF17, TNFRSF18, TNFRSF4, TNNC2, TNNI2, TNS2, TNXB, TOP2A, TP53I13, TP63, TPBG, TPGS1, TPPP3, TPRN, TPX2, TRABD, TRAPPC6A, TREX2, TRIM73, TRIP13, TRMT61A, TSHR, TSPAN4, TSPO, TSR3, TSSC4, TST, TTK, TWF2, TYMS, TYROBP, UBALD1, UBTD1, UBXN6, UCN, UQCC3, VCAM1, VENTX, VMO1, VPREB3, VPS51, WDR86, WFIKKN1, WNT10A, WNT7A, YDJC, ZBTB16, ZBTB45, ZDHHC1, ZDHHC11B, ZDHHC12, ZDHHC19, ZDHHC8, ZFP57, ZFPM1, ZFR2, ZNF205, ZNF208, ZNF215, ZNF219, ZNF296, ZNF358, ZNF414, ZNF467, ZNF469, ZNF524, ZNF541, ZNF574, ZNF579, ZNF598, ZNF628, ZNF668, ZNF787, ZNF835, ZNF837, ZNF865, ZNHIT2, ZYG11A
Column: mmc1.xlsx-Supplimentary_to_Venn_Analysis-ENSG00000136848

Genes (699): ABCG2, ABHD8, ACADS, ADAM11, ADAMTS1, ADAMTS10, ADAMTS2, ADAMTSL2, ADAP1, ADARB2, ADCK5, ADGRB2, ADISSP, ADM5, ADORA1, ADORA2A, AGPAT2, AHDC1, AJM1, ALDH1L2, ALKBH7, ALOX15B, ANKRD22, ANKRD9, ANLN, ANTKMT, APOE, APRT, ARHGAP4, ARHGAP45, ARHGEF17, ARL6IP4, ARMC5, ARVCF, ASGR1, ASPM, ASPSCR1, ATAD3A, ATP5F1D, ATP5ME, AZU1, B3GNT8, B4GALNT3, BAD, BAIAP3, BBLN, BEGAIN, BHLHE41, BLVRB, BOK, BOP1, BRSK1, BTBD2, BTN1A1, BUB1, BUB1B, C12orf57, C14orf132, C16orf86, C17orf107, C1orf159, C2orf81, C3orf52, C4B, C8G, CACFD1, CALML6, CALY, CAPN15, CARD9, CATIP, CAV1, CAVIN3, CBX4, CCDC106, CCDC124, CCDC154, CCDC184, CCDC85B, CCL2, CCL4L1, CCNA2, CCNB2, CCNE2, CCNJL, CCR10, CCR5, CD14, CD7, CDC20, CDC25A, CDC42BPG, CDC42EP1, CDC6, CDCA2, CDCA7, CDK1, CDK3, CENPE, CENPF, CEP170B, CEP55, CFD, CHAC2, CHLSN, CHRM4, CHST13, CHTF18, CITED4, CKAP2L, CKB, CLCN1, CLDN5, CLEC11A, CLEC2L, CLEC4G, CLIC3, CLMB, CMPK2, CMTM5, CNFN, COL13A1, COL18A1, COL26A1, COL27A1, COL5A1, COL6A1, COL6A2, COL9A2, COLEC12, COMTD1, COPE, CORO1B, CPAMD8, CPTP, CRB3, CRIP1, CRIP2, CROCC, CSNK1G2, CTSD, CTTNBP2, CXCL10, CXCL11, CXCR6, CYB561D2, CYP51A1, DBN1, DBNDD1, DCHS1, DEPDC1, DEPDC1B, DHRS3, DIAPH3, DIPK1B, DLGAP3, DLGAP5, DNAH8, DNAI3, DNPH1, DOHH, DOK7, DPM3, DPP7, DRC5, DSCC1, DTL, DVL1, DYNLT4, E2F7, E2F8, E4F1, EBF4, ECI1, ECRG4, EEF1D, EEF2, EGFL7, EIF2AK2, ELL2, ELOB, EMID1, EMILIN1, ENHO, ENKD1, EPHA2, EPN1, EPPK1, ERICH3, ESCO2, ESR2, ETNK1, ETV2, EVA1B, EVPL, EXO1, F12, FAM156A, FAM174C, FAM178B, FAM221B, FAM89B, FAM90A1, FASN, FAU, FBLN2, FBXL15, FBXW5, FCGRT, FFAR1, FKBP10, FKBP8, FLT4, FLYWCH2, FNDC10, FOS, FOSB, FOXJ1, FOXM1, FSCN1, FSD1, FUOM, G0S2, GADD45G, GALK1, GAMT, GAS2L1, GBP1, GCHFR, GDF7, GLDC, GNB1L, GNG8, GP9, GPER1, GPR15, GPR171, GPR35, GPRC5D, GPSM1, GPX1, GRAMD1C, GUCY2D, GZMM, H1-10, H1-4, H2AC20, H2AC25, H2AX, H3C1, HAGHL, HCST, HELLS, HES6, HIC1, HJURP, HMMR, HORMAD1, HOXB9, HSPA2, HSPB1, HSPG2, HTR6, ICAM5, ID1, IDUA, IER2, IER3, IER5L, IFI27, IFI44, IFI44L, IFIT1, IFIT3, IFITM10, IGF1, IGF2BP3, IGFBP2, IGFBP6, IGSF22, IL5RA, IL9R, INAFM1, INF2, INKA1, INTS1, IRF2BP1, ISM1, ITGB4, JAG2, JCHAIN, JOSD2, JUN, JUNB, JUND, KANK3, KCNG1, KCNH2, KCNH3, KCNK17, KCNK7, KCNN3, KCNT1, KIF11, KIF14, KIF15, KIF18A, KIF20A, KIF4A, KLF16, KLRC3, KLRC4-KLRK1, KNDC1, KNL1, KRT1, KRT72, KRT73, KRT74, LAMA5, LAMC3, LARGE2, LGALS9B, LGI4, LILRA4, LIPE, LMF2, LMNTD2, LMTK1, LMTK3, LOXL1, LRFN1, LRFN4, LRP3, LRRC24, LRRC56, LRRC7, LSM7, LSR, LTB, LTBP3, LTBP4, LYL1, LYPD2, MACROD1, MANEA, MAP1S, MATK, MBD3, MBLAC1, MCEMP1, MCM10, MCOLN2, MCRIP1, MCRIP2, MED16, MEGF6, MELK, METRN, METRNL, MIB2, MICALL2, MICOS13, MID1IP1, MIF, MIXL1, MKI67, MLST8, MMEL1, MMP17, MMP23B, MMP28, MMP9, MND1, MPG, MPP2, MRPL12, MRPL41, MTFP1, MTLN, MUC12, MXRA8, MYH7B, MZT2A, MZT2B, NAA38, NAPRT, NBL1, NCAPG, NCLN, NDUFA3, NDUFB7, NDUFS7, NEIL3, NEK2, NEURL2, NHERF2, NHLRC4, NICOL1, NIPAL4, NLRP6, NME3, NOC4L, NOP53, NOTCH3, NOXA1, NPIPB15, NR1H2, NRGN, NRXN2, NUBP2, NUF2, NUSAP1, NYAP1, OBSL1, OLR1, OPLAH, OSM, OSR2, P3H3, PAGR1, PAK4, PANX2, PAXX, PBK, PCDH1, PCDHGB6, PCLAF, PCP2, PCSK4, PDCD1LG2, PDLIM7, PDZD4, PDZK1IP1, PEMT, PEX39, PF4, PGAP6, PGGHG, PHLDA2, PIDD1, PIGQ, PIM3, PITPNM1, PKD1, PLAAT2, PLCH2, PLEC, PLEKHG5, PLEKHG7, PLEKHH3, PLLP, PLXNB3, PNLDC1, POLD1, POLQ, POLR2L, POLRMT, POMC, PPAN, PPDPF, PPM1J, PPP1R14A, PPP1R14B, PPP1R15A, PPP1R16A, PPP1R35, PRCD, PRORP, PROX2, PRR12, PRR22, PRRG2, PRRT4, PRSS22, PRSS27, PRSS57, PSD, PTCRA, PTGDS, PTP4A3, PTPN3, PTPRCAP, PTPRN, PTPRS, PUSL1, PVALB, PWWP2B, PYCARD, RAB24, RAB3A, RAB40C, RAB43, RAMP1, RASSF7, RAVER1, RBKS, RCAN2, RCN3, REEP6, RETN, REX1BD, REXO1, RFNG, RFPL2, RGS13, RGS19, RGS7, RHBDL1, RHOT2, RHPN1, RIN1, RNF126, RNF208, ROMO1, RPL29, RPL36, RPLP1, RPLP2, RPS15, RPS19BP1, RPS27, RPUSD1, RRAD, RRM2, RSAD2, RTEL1, RTN4R, RTN4RL2, S1PR4, SAC3D1, SARDH, SCAND1, SCARF2, SCGB1C1, SCNN1D, SCRIB, SDC1, SDK2, SELENOH, SELENOM, SEMA3B, SEMA6B, SERPING1, SERTAD1, SF3A2, SHANK1, SHC2, SHCBP1, SHD, SHF, SIGLEC1, SKA1, SKA3, SKOR1, SLC16A11, SLC16A14, SLC22A17, SLC25A10, SLC25A6, SLC27A2, SLC2A4RG, SLC33A2, SLC34A1, SLC38A11, SLC39A4, SLC45A1, SLC4A3, SLC52A2, SLC5A2, SLC66A2, SLC67A1, SLC75A1, SLX9, SMIM1, SMIM43, SMIM5, SNAI3, SNTG2, SNURF, SOCS1, SORCS2, SOX5, SPATA2L, SPATA32, SPATC1, SPATC1L, SPC25, SPDYC, SPHK2, SPNS3, SPSB3, SSBP4, SSNA1, SSPN, ST14, SUCNR1, SUSD2, SYBU, SYNC, SYTL1, TAS2R20, TBX6, TEKTIP1, TELO2, THAP7, THEM5, TICAM1, TICRR, TIE1, TIMM13, TJP3, TLE2, TMEM119, TMEM160, TMEM191C, TMEM238, TMEM259, TMEM88, TMIGD2, TMUB1, TNFRSF12A, TNFRSF17, TNFRSF18, TNFRSF4, TNNC2, TNNI2, TNS2, TNXB, TOP2A, TP53I13, TP63, TPBG, TPGS1, TPPP3, TPRN, TPX2, TRABD, TRAPPC6A, TREX2, TRIM73, TRIP13, TRMT61A, TSHR, TSPAN4, TSPO, TSR3, TSSC4, TST, TTK, TWF2, TYMS, TYROBP, UBALD1, UBTD1, UBXN6, UCN, UQCC3, VCAM1, VENTX, VMO1, VPREB3, VPS51, WDR86, WFIKKN1, WNT10A, WNT7A, YDJC, ZBTB16, ZBTB45, ZDHHC1, ZDHHC11B, ZDHHC12, ZDHHC19, ZDHHC8, ZFP57, ZFPM1, ZFR2, ZNF205, ZNF208, ZNF215, ZNF219, ZNF296, ZNF358, ZNF414, ZNF467, ZNF469, ZNF524, ZNF541, ZNF574, ZNF579, ZNF598, ZNF628, ZNF668, ZNF787, ZNF835, ZNF837, ZNF865, ZNHIT2, ZYG11A
Column: mmc1.xlsx-Supplimentary_to_Venn_Analysis-DAB2IP

Paper: PMC5828548
